Paper: PMC7237008
Gene lists read by software from the paper's tables and supplementary files (Rummagene). Names were converted to human gene symbols, whatever the organism studied; row order is not kept.

Column: pone.0233145.s002.doc-1-因子
Caption: (DOC)  Click here for additional data file
Genes (8): F5, F10, F7, F9, F3, ATP5PF, F2, F8
